Source: Rummagene, which extracts columns of genes from supplementary tables. Genes are given as human symbols even where the study used another organism, and not in the table's order.

Genes (5): ALDH1A1 CD24 CD44 KIT PROM1
Column: v1.xml-Table_2-Marker

Paper: PMC13773631
